Paper: PMC4625726
Source: Rummagene, which extracts columns of genes from supplementary tables. Genes are given as human symbols even where the study used another organism, and not in the table's order.

Column: 12864_2015_Article_2090.nxml--Gene
Caption: neighborhood positions were error-free. These requirements were defined after joint consideration of reviewed references [4**3**]  Nucleotide variants in the mitogenomes of three full siblings of A. charruaAUS5ND2COICOIIND3ND4ND5Cytb
Genes (6): MT-CO1 MT-CO2 MT-ND2 MT-ND3 MT-ND4 MT-ND5
